Gene lists read by software from the paper's tables and supplementary files (Rummagene). Names were converted to human gene symbols, whatever the organism studied; row order is not kept.

Genes (16): SEC61A1 ETFB ATP1A1 PGK1 HOGA1 LDHA SLC4A4 FAH EHHADH FH XPO5 HAAO GRHPR GATM CA2 PHGDH
Column: v1.xml-Table_1-Gene_name

Genes (6): SORD SOD1 EHHADH BHMT CRYAB ILF2
Column: v1.xml-Table_2-Gene_name

Genes (648): NID1 COL12A1 CAST PSMB4 SRGN CAT THY1 ENPP5 ALPL UMOD MUC4 PARK7 ROR2 PIK3IP1 PCOLCE NID2 LGMN ALB SERPINA1 AKR1A1 IST1 DSPP AKR1B1 PRKCSH HGD LMAN2 SNX12 ADH1C ANGPTL3 ALDH8A1 PDIA3 SMS CD300LG ASS1 IDH2 FBLN2 ARSB EPHX2 ENPP2 EPHB4 PTGR1 MAN2B1 PPP1R7 RBKS CMBL ENO1 GPD1 NPEPPS GLG1 IGFBP3 SERPINF1 YWHAH ACTR3 RAB11B F11R PSMA3 APEH AKR7A2 KNG1 DMP1 GAS6 CLEC3B GNAI3 TXNDC17 TNXB DKK3 TPP2 KRT18 AFM GMPPB BLVRB CALB1 PSMA7 PON1 DDC ACTG1 LDHB NHLRC3 CAPN2 CDHR2 MYOC NSFL1C HBB KRT19 CCT6A SNX5 SORD PDXP FUCA2 TTC38 SCRN2 CSAD PBLD IDH1 ECHDC1 FDPS LY6D CDH11 PTK7 WARS1 ZG16B TPP1 GNPDA1 C4A CCT4 CPPED1 CPQ EZR ALDH1A1 KYAT3 RENBP FOLR2 EFEMP2 LYVE1 C8B TIMP1 SORT1 LUM ANXA11 ADIPOQ PM20D1 ANXA2 TARS1 TPMT TNC PTPRD CASP3 FTH1 GNAS HMCN1 ST13 ASPDH RIDA PTER FETUB AS3MT CAPZB RAB14 BHMT2 CD276 BLMH GLO1 GNB1 CFH CRK ANPEP GSS HGFAC ALAD C1R EPS8L2 MIOX CAB39 PDZK1 PZP CTRC NAGLU PRKAR2A PRDX1 APOB TKT DPP7 AHSG SLC3A1 PLXDC2 KRT7 CRISP1 CHGA CFI GANAB AHCY UPP2 IDI1 TPI1 ALDOA EPHA1 TMED7 RAB7A CPN2 KRT1 NQO2 ICOSLG EGF MME CCT2 DAB2 PRSS22 GDI1 EEF1G COL6A2 SDSL PEBP1 GSR CTSD MSN PPP2CB ALDH1L1 UPB1 PSMA5 CDHR5 LTF CLEC14A CFB DPP3 CD14 PSMA2 VAT1 GBA3 RTN4RL2 FAH FTCD FLNB UPK2 SUSD2 CLSTN1 HP GPD1L NECTIN1 POSTN PSMA1 PSMA4 VTN LTA4H EIF6 GRN AGRN FBLN7 IFT25 PGD CADM4 MFGE8 F5 DPYD RHCG HSP90AB1 MXRA8 PLG VNN1 GBE1 CRYZ PROCR C3 PRDX5 SPINT1 ORM1 SERPINE1 AP1B1 PDAP1 A2M ABI3BP DHRS11 BDH2 BPNT1 VIL1 JAML FSTL3 APIP RPL10A FN1 GOT2 ANXA5 PSCA HAGH CUBN PROC AMBP F2 NAPRT C8G NGFR WDR1 HRG UBA1 CES1 PTMA STXBP2 CCT5 CA4 SERPING1 SCIN TWF1 TXNL1 TREH CD248 RAN NADSYN1 TXN FBLN5 AGT APOE PI16 KRT8 EFEMP1 MST1 SHMT1 PSME1 PDIA4 TKFC ASPA FGA PYGL SGSH MUC5AC NUDT5 BST1 LGALS3BP COL15A1 PSMA6 LXN CD5L COMT ASRGL1 F13B TST ITIH2 GMPR2 CILP2 RDX COL18A1 CRP IL6ST AOX1 AXL ACO1 PGLYRP2 BHMT KRT2 SCARB2 GPHN ITIH4 LRRC19 HSP90AA1 CAP1 CCT8 RBP5 PFN2 THBD YWHAG KARS1 CA2 COMP CCT7 GSN YWHAE MAPK1 C5 HAAO LRP2 KLKB1 SLC5A12 C2 ARPC2 TNFRSF1B YWHAZ CPB2 GPLD1 COL6A1 DDB1 NPL FAM151A SPTAN1 TF BASP1 FBLN1 GAA TTYH2 COL6A3 IGF2R GNS EXTL2 HEXA HSP90B1 CDH5 APOH CCT3 LTBP4 SMPDL3B LRP10 TGFBI VCAM1 ITIH3 ECM1 NEO1 NECTIN2 AADAT C8A ALDH7A1 CSF1 HNRNPA2B1 COL11A1 FGG SUB1 SMPD1 IDS NPM1 C4BPA PSMB1 B3GNT7 GRHPR CAPZA1 NUDC AKR1C8 C9 MGAM FABP1 AZGP1 CADM1 EGFR C7 APP ASAH1 NACA ALCAM SLC15A2 PROS1 VWF FTL ENOSF1 SPR QSOX1 PGLYRP1 CKB F12 HSPA5 VCP APOA1 PTPRG PDCD6IP PFKL LAMP2 CRTAC1 PPID NHERF1 SKP1 PIGR ACE2 DPYS VPS35 HPD GSTZ1 C1S FGB PLBD2 NIT1 ACO2 ASL FMOD CD44 ITIH1 PRDX2 TFG KHK COTL1 ATP6V1A ATP1A1 TLN1 MTAP PAM PKLR SERPIND1 PGAM1 EML2 PCYT2 CD46 IGFBP7 ACP2 ARHGDIA HSPA8 HMCN2 YWHAB EEF1D RNASE4 CP CRYM MTHFD1 MIA3 LCN2 IMPA1 MPZL1 QDPR HSPA6 PNP ATIC CFP BBOX1 FKBP4 CTSC KYAT1 LMNA ALDOB LAMP1 HDAC6 SERPINF2 C6 COL3A1 F10 CA12 SERPINB6 TPM2 IL1RAP SPP2 RNH1 CILP ANGPTL2 CDH16 NME1 PLS3 CTH NUCB1 CTHRC1 CTSS CDH1 GLA ADH5 ANXA4 CA1 PSAP DCXR STIP1 SNX2 HSPA4 CNDP2 CGREF1 FCN2 GDI2 CHMP4B CST3 KRT5 NAGA LRRC15 TCP1 S100A6 PGM2 COL5A1 GK ACTN4 PLA2G15 F9 BSG SERPINI1 CD27 HNMT SERPINC1 COL14A1 PKM TTR GINM1 CD109 XPNPEP1 APOA4 UGDH EEF2 MADCAM1 SERPINA6 CSPG4 SERPINB1 GALM NUCLEOLIN ATP6V1B2 GC COPB2 HNRNPAB SEMA4B GPRC5B APLP2 QPCT CNDP1 GOLM1 PACSIN2 ADGRG6 CDC37 CLTC SOD1 NIT2 CPN1 CACYBP MATN3 FSTL1 THBS4 MVP NDRG1 NCAM1 PSMB3 PFN1 EPHB3 KRT10 MYDGF DPT CTSZ SDC4 GPRC5C EEF1A1 FCGR3A YWHAQ GPX3 SDCBP ENPEP TPM1 RGN GMDS GLB1 INMT GOLIM4 NDRG2 CLIC4 KLK1 RBP4 SFN P4HB THBS1 PCBD1 HPX HSPB1 ANXA7 BLVRA PLS1 SLC12A1 ARSA SDF4 COL1A2 PPIB TXNRD1 PA2G4 PEPD PSAT1 SET PTGR2 SPTBN1 HEXB SELENBP1 ABHD14B SERPINA5 DPEP1 CLU HSPG2 SLC5A2 GGT1 MMP7 PGK1 VASN CRYL1 A1BG MMP2 CELA1 CD93 LTBP1 ATP6V1H BTD
Column: mmc2.xlsx-Tabelle1-Unnamed_19

Genes (2484): BAG1 EPO CLDN6 FICD CKAP4 RBM19 TRAPPC6B UCN3 CASP7 MARCHF2 YRDC TMBIM1 SEC61B YBX3 TSN TMEM33 B3GNT2 SMU1 ZFAND5 ENDOD1 POMP SYNCRIP CMTM2 SLC41A2 KIFBP RBM42 DZIP1 NOB1 TPM4 MAK16 KPNA1 PEPD NHP2 CRBN SEC23B LETM1 GEMIN6 BPNT2 CDK7 ISCA1 DDX18 SMPD3 PTMA VAPA ZDHHC7 MRPL38 MFSD6L MAP2K1 PPIB OSMR CARD10 PRPH PARVB DIMT1 LAMC2 ILF2 ALYREF PAWR MME ABI1 NUP50 HUNK RGS1 HES2 SF3B3 MKRN1 TXNDC12 CD109 HMGCL SAR1A YKT6 FMO1 NUTF2 PON2 METRNL PRRC1 RAD23A RSL24D1 ARMC6 KCNK5 UBE2Z RPE MFSD6 ARL2BP MED28 PDCL3 CSRP2 PTP4A2 ERICH1 UBE2B PSEN1 MRPS31 RAB14 MAOA ABL2 WDR45B UROD UGDH CTSB LENG9 CBFB TCP1 CEBPD LGALS3 TMA16 BAIAP2L1 TUBGCP3 SLC35E1 MUC4 NRAS CACYBP MYL6 BAG3 ARFGAP1 CHMP6 PDIA4 SLC25A17 RCC1 NEDD9 HECTD3 KDM1A KTI12 C1QBP PLOD1 RAB7A SMAP1 HEBP2 CPNE8 IRAK2 YIF1B DRC1 STIP1 VCF1 HDAC5 MIOS PSMC6 NOCT QTRT2 FLAD1 CAD RAD23B TMEM184A ACTR1A HPGD MAP3K13 F2RL2 ERI1 SLC35F3 PPP2CB TSLIG3A GRWD1 TNFAIP1 VCL ADGRG1 FAM114A2 HIVEP1 RIN1 NCDN PTPN1 TNFRSF12A SMYD5 ACTN4 PKDCC SF3B6 MYO7B F13A1 STAC CHMP4B ATL3 EEA1 DERA PTK2 PKIA RELL1 ORAI3 EIF3I INAFM2 WAC ZBED5 ISG20L2 TTC27 TMCC3 COPB1 PECAM1 N4BP3 REEP1 MRTFB THADA CCT2 NOP2 PPP1CB MCFD2 BCAS4 SNRK AAK1 SEC24C CAB39 SNRPD1 LOX TAF9 CLIC2 NDFIP2 LAS1L CD46 ACTB CD14 GTPBP10 FAM111A MET DKC1 DDX47 DYNC1I2 TMEM69 FHL1 FGA GORASP2 TSPAN13 RRAS2 ACTA2 SLC26A2 SEC61G GPT2 ESYT1 SNRNP27 DAB2 GALNT3 GNA12 MRPL18 FBXW2 SLC37A3 S100A10 IFNAR1 ETS2 SMIM22 ALG3 GGTA1 TMEM161B KIAA0753 PAIP2 TFG TMED2 CIDEA WDR5 ATG4B EPAS1 HMOX2 PITPNB PLOD3 TSTD2 CLDN1 CLIP1 SH3BP5L DCLRE1B PAK1IP1 HYKK HADHA MISP PLLP EVA1A FBXO45 TEPSIN ECSCR WDR36 AUP1 PSMB7 ZCRB1 GALNT1 LASP1 RIOK3 TRIB2 MRPS10 LPGAT1 GNAI2 PPME1 TUBA1B IMPA1 HSPA13 DEGS1 CLPTM1 AASDHPPT CYP2R1 GDPGP1 SYPL1 NARF TANGO2 LEPROTL1 ATF7IP2 KPNA3 PTCD1 FTSJ3 MRAP CDC50A ANKS1A RAB34 NDUFV2 TTYH3 EMP2 FUNDC2 POLR3H LITAF TBC1D20 PRXL2A ACADVL AVL9 ECM1 CEBPZ PIK3CA CDK11B COPS2 FITM2 TNFRSF21 POPDC2 ARHGDIA ADGRG6 E2F4 RIMKLA RIPK1 WDR12 PRMT5 CDKN3 RHOD MTFR1 G3BP1 BLOC1S2 PRDX2 ARPC5 PIGH CAV1 STT3B MSN HAUS2 MCRS1 KIF27 C1D PCOLCE2 CEBPB DMAC2 SACK1G TM4SF4 TRIP10 GOLGA7 ACSM3 MRPS30 TMEM128 FAM114A1 CNGA4 RND1 SEC23IP NOL12 FUBP3 ANXA5 FAM81A TBC1D16 ANKRD33 WDR1 EIF4G1 NRROS SMIM15 WDR37 KIF1B CROT CDA PUS7 RHOA B4GALT1 PERP MAP3K2 NIBAN2 SNRNP40 MKNK1 PROCR PSMD1 SAP30BP NECTIN3 GAB1 SGPP1 DRAP1 CNOT7 FMNL2 GNAI1 TRIB1 CTNNAL1 CEP44 ADAM12 MGAT5 PSMB3 ZDHHC9 ADORA2B MKRN2 FASTKD4 STAM TXNRD1 CCDC90B SUV39H2 ZNF469 SACK1A CAPZA1 MMADHC UBE4B NOL6 YEATS4 PPRC1 DDX31 PCBP1 AEN ARL8A SLC23A2 NSFL1C RRP12 MRPS34 EIF5B GGH SEPTIN11 OSER1 MFGE8 TBXA2R CAPNS1 FGB PRKAR1A LRRC42 GJA4 ENOPH1 VPS26A RPL7L1 PIGW SLC38A7 NIP7 ABHD3 CAV2 PLK3 S1PR1 NOP58 ZNF367 BRAP RHEB LRP8 CRCP CCR8 MRS2 TFPI2 RETREG1 LDHB TM2D2 YWHAB LNX2 SIAH2 PRKAB2 CFAP184 PCGF5 XBP1 MED10 ATP6AP2 ZNF706 ARL8B G3BP2 SCPEP1 YIPF5 FAM32A TSG101 GC FBXW10B MED31 TOMM70 AHNAK DTX1 PDGFRB COX17 EARS2 COPE LARS1 LRRC58 MAFF UNC5CL RAPGEF1 KIF5B AGO2 NECTIN2 ARPC4 NANS DOT1L GNA11 ALKAL2 TIMP3 P2RY2 GNG2 RABL6 ESS2 SHC1 CHMP1B CD164 HYAL2 KRT80 FAM107B DCPH1 PAPPA SLC1A1 GMCL1 WFDC1 CCT8 TMEM87B AEBP1 HSP90AA1 DPP9 AK6 CYP27B1 IER3IP1 PDGFC GLUL LIMK1 METAP1 HDAC2 HSPA6 WDR4 ADAMTS1 PYGL LIPG TENT5B SNX24 DDX56 NPLOC4 TPM1 RCAN1 PRKAR2B PRKCA YWHAE GPRC5A RHOJ EDEM3 ARF6 SDC1 SPON2 GLUD1 HACD1 EIF5A RCC2 MAPRE1 AHSA1 PCK1 ARPP19 ALDOA NEXN TP53I11 REXO2 EPHA2 PWP1 WDR75 GJC1 CRYM ZNF462 CCM2 NCLN CFTR LRIF1 KTN1 SQSTM1 NUFIP2 SRP14 UBE2V2 JPT1 PSMD3 MED15 NRARP SNAPC2 LRRN4CL PIBF1 RDH11 DDX5 TMEM115 LRRC32 MSX1 PDCD6IP MS4A7 PPA1 EIF3J LRRC8A BMS1 SYMPK CGNL1 P3H2 MSMO1 ST14 PDE8A NR2C2AP MSTO1 SMIM13 PPIC IER5L SPSB1 MRPL35 GFPT2 MAST4 STAT3 TOR1A AP3S1 SAT1 IL6ST ZNHIT6 LIN7C NR1H4 MOB3C TADA2B CAVIN3 UMPS ZPR1 RIPK3 HARBI1 SORBS1 UTP20 SLC17A5 ARF3 XPNPEP2 ACADM NOC2L DNAJA2 ZNF622 RNF126 TRPV6 CABLES1 HTR1D PAM NAA10 UTP25 SPPL2A FGL2 PHOSPHO2 HNRNPH3 HMGN1 PGP COPS8 CEACAM1 TP53BP2 TOMM40 PTGES3 BRK1 CLIP2 MCMBP CLTC MMP7 AAGAB CCNJ SNX8 SLC27A2 GTF2A2 SH3BP2 VHL MSR1 UCHL5 NUDC SLC38A2 TXNDC5 EMX2 DCUN1D4 GPATCH4 DNM1L LARP4B CLCA1 ZNF598 SLC43A2 PIP4K2A RDH10 EIF2S1 COL21A1 USH1C UXS1 TCF15 TARDBP TMOD1 PLEKHO1 FNTB RCN1 ACOT9 LGALS8 TBL3 PIGA WDR77 SDF2L1 RAB3D COLQ MPL TPI1 SPRYD3 HABP4 CHRM1 CACTIN MYO1B LIMK2 CCDC85B UBE2D2 CLCF1 TRNT1 SRGN ITGA3 TFB2M TRMT10C SLC17A9 PTPRE MRTO4 PRNP CADM4 PGM2 MAPK6 PHKA1 RAB8A NOP56 FBXO4 DHX33 BIN3 TJP2 MRPL3 TMX2 ULK3 FNIP1 DCTPP1 SULF2 PPP1R14B AZGP1 RRS1 SLC30A1 NUDCD1 SPTLC3 SLC9A4 IL1B EFCAB14 OCIAD2 LAMC1 CDC42 TOM1 ATF4 GSPT1 CGRRF1 SLC35C1 CREM APIP SEPTIN7 CTNS UGP2 ZDHHC14 PPP1R13L TCN2 TMEM165 PINX1 LGMN RTCA DTNBP1 ZNF593 TRMT2A RRP9 PFN1 UBAP1 SEC61A1 COPA EFNB1 HSPB1 NOP16 NCKIPSD FLII SLC10A2 TAF7 PSMD14 LAP3 EAF1 MTDH GOLT1B RND3 DERL1 BGN DDX54 LOXL2 LMAN2 DERL2 SCP2 POP4 ASF1A B4GALT7 EIF3B PPM1A SLC5A6 KLHL29 IK SPOCK3 SKP1 SLC2A5 CAPZA2 RERG PSMC1 IL1R1 ARMC1 ATP6V0A2 PLEKHM2 SMTN CARD19 PLEKHG1 SMNDC1 DNAJB14 IFRD2 SLC35D2 FAM3C WSB2 TC2N PHKG2 CCDC120 PSAP ACAP2 ADAM9 SESN2 PDE12 HBS1L RBM28 GMPPB ZFAND2A DDR2 ADH1C ZBTB16 SERBP1 TERF2IP COPS5 ANKRD28 WIPF2 HIPK1 UBE2D1 GTF2E2 SLC25A15 UBE2A SLC6A17 POLR1F ARHGAP42 TRMT61A MRPL44 FGG CDH15 NUS1 DUSP1 MPHOSPH10 SDC4 PTK2B SLC16A1 JPT2 TTC1 SNX25 TAF11 SLN PITPNC1 HM13 PSMD12 PLAA EVA1B PLAUR RCN3 PLEKHA8 PPAT GMFB TXN METTL3 WBP1L RNF11 ATXN7L3 ANO6 ZMYM6 ZNF354A RHBDD1 PTDSS1 TPMT DUSP18 EIF4A3 CLDN4 CCN1 DCAF4 ARPC5L CHMP1A CORO1C TOR1AIP2 MIMS1 DCTN6 USP10 HEATR1 HSPA4 DPH5 CTPS1 UBA2 BLTP3A ESF1 EIF4E PTGIS EIPR1 NAA50 UNC119B MKKS UAP1 SOWAHB DAB1 SLC1A5 PANK3 ELL PPP2R2A TDP2 PRKCH VPS37A PHF19 ITGA1 POR ITM2B THOC5 H6PD LRRFIP1 CREG1 MEIS3 UTP15 USP31 PSME3 NUDT13 PI4K2B UBXN6 RNF103 SCN1B ERP44 PTGIR CUTC INF2 RRN3 WDR43 CLCA4 PLEKHG6 SRM KRR1 DDX1 PRPF38A RSL1D1 TPD52L2 CCDC71L SLC33A1 TRIM27 GNG10 EFNA4 ZBTB10 ABCC9 CXADR GNL2 TMEM82 ANXA1 LPIN2 SACM1L RAB11A NUPR1 LACTB TMEM45B IL27RA DDX21 RPN1 EMP1 NAT10 IFFO2 TMX1 DYNC1LI1 SLC7A6OS LDLR PMM1 ATP6V1B2 SYNGR2 AP3M1 CCL27 TMEM117 SELENOS FKBP11 DNAJC3 FNTA CMAS DIABLO LRRC59 CD68 GPR4 EML4 ITGAV PPP4C MYH9 EZR SSB GPR37 TSPYL2 MTIF3 RPF1 ABCG2 MTMR6 ACTR3 AZIN1 PPP1R21 PDRG1 DNAJC11 TMX3 DESI1 RLN2 CDV3 TRA2B DRAM2 CSTF3 DPM1 ACTG1 TEAD4 SLC11A2 FOSL2 ANKRD42 NHLRC3 ALG2 NAP1L4 CD63 CTSV HBP1 CD9 SPNS3 MAP2K3 VAMP7 SEL1L CEP83 USP16 EFCAB5 MYADM TADA2A SMS ERICH5 ATG16L1 PDS5A SLC25A13 CKS2 RPAP3 TEX2 SERTAD1 VMA21 HBEGF MAST2 LSM1 HNRNPR EFNA1 CLDN3 RAN MRPL17 NT5C3B EIF4A1 LGI3 CNDP2 CERT1 RANBP9 SERPINH1 PEX6 TACSTD2 CCND1 SLC12A4 LIPA TRIM16 ABCE1 CANT1 SLC39A14 ANGPTL4 HSP90B1 HERC4 CCT3 SLC25A16 TSR1 TAGLN2 COL4A1 RFESD PDHX ARIH1 CDADC1 DNAJB1 ARL5A PGS1 LONRF3 ARV1 SLC25A20 RAPH1 SLC22A1 PPP1R15B SLC35F6 PDLIM4 CFL1 HGF SPAG1 METTL9 BUD31 OXTR ABCC2 ANKRD49 GLRX RIPOR3 SAE1 DNAJB11 KCTD14 SLC26A6 ANKLE2 MAP3K7 CALM1 PTCH2 CCT5 MIDN SEC24A LPAR2 FIP1L1 CHFR POLE3 PRRG4 TBCCD1 EHD4 GTF2B AQP7 NARS1 TMEM70 PEAR1 CDC40 RAP1B PDK4 SYNM ELP4 MINDY3 IL17RA TGM3 DDHD1 NFX1 MTHFD2 PCMT1 SRP54 GLIPR1 TBC1D8 RUVBL2 NRBP1 SECISBP2L HIPK3 KPNA6 DHRS1 MBNL1 CHST1 HSPB8 ENO1 PRPF40A MPP1 RPS6KC1 SH3GL1 GEMIN4 STX5 PTP4A1 UCHL1 MICALL2 OGA SH3PXD2B PRSS23 RAB30 TUBA4A PAK2 ELOF1 POLB CENPV LNPK ZNF664 TTPAL CKB CTSH SEC63 SEC11A PATL1 TTC9C HTRA4 TEAD3 MBNL2 ZHX3 PPP2R3C TYW1 RABIF SLC2A2 COQ10B HPS3 EED SNU13 MAP4K4 ATP8B3 ZBTB33 SCAF11 RUVBL1 TAMM41 FBXW11 SLC35A2 TMED7 BCL3 UGT1A6 USP39 ABTB2 RBM34 ACSL3 UFD1 BPGM NFIL3 GTF2H3 PRUNE1 SLCO2A1 SRSF3 HS6ST1 PTPN11 SDCBP2 FUCA1 WAPL ARHGEF40 KCTD3 TSPAN15 CMPK1 GRM3 WDR25 BTG3 MAP3K14 SEMA7A DUSP16 NOC4L PRPF19 TMEM129 LIMS1 THUMPD1 F11R JUP ST3GAL6 CD44 DNAJC21 PPP2R1B BBS5 LYPLA1 RTL6 RAB35 DNAJA4 SH3GLB1 PRMT6 RASD2 THUMPD3 PKM ACKR2 YPEL5 ELL2 FOSL1 SNED1 ATG2A PES1 UBE2D3 PPP1R2 HNRNPH1 PFKFB3 IPO5 GLTPD2 HIPK2 RAB13 IGFBP4 YME1L1 PFKFB2 UBLCP1 METTL6 NSMCE3 EBNA1BP2 SERINC2 NPM3 INHBB DPH3 PSMC4 PRSS22 ACTL6A PSMB1 GPSM2 STX12 AQR UFM1 ALDH1A3 NOS3 NOC3L LHX6 AMD1 AKAP12 FAIM RECQL CSF1 CCBE1 MRM1 RGS2 PEA15 ZMIZ2 TRIB3 BRMS1 MEMO1 CDHR2 IFT20 FADS6 PEBP4 XRN2 YES1 GNAI3 RAP1A HSP90AB1 ABT1 TMEM41B DNAJC8 SCARB1 BYSL CRK SMAD4 SAP30 DISP1 RASSF3 SEM1 TMX4 FA2H OLFML3 PSMD5 ADPGK KLF6 DBNDD2 RARS1 ITGA7 TRIOBP POLR1B PRR13 NUP35 EIF2S2 UBE2N TP53INP2 BRCC3 SPINT1 PFDN2 DCUN1D5 ATP1B3 DEPDC7 ELOVL1 FAM8A1 ECEL1 MPC2 TWIST2 ZMAT2 UPP1 EXOSC4 SEC24D HNRNPAB ANKRD52 RPS6KA3 ST7 ITPR3 KCNAB3 CPM CHRDL2 BTF3L4 MAGOH CTXN3 MLYCD HMGA1 YARS2 WASHC4 MRPL50 MFHAS1 GTF3C6 CHAF1A KLC1 WHR1 DPP3 EIF1AX EAPP TXNL4A PDIA3 AP2M1 ORMDL1 PLAU EIF1B GSKIP POLR3D ITGA6 CCDC92 MMD SLC16A6 HARS1 TUBB4B SRP9 HYOU1 KHSRP UBE2S FOLR2 MAN1A1 DNAJC5 KCNU1 GABPB1 CRYAB SBNO2 EVI5 LAMTOR5 FHIP1B TSC22D1 MYRFL CLSTN3 MRPL40 PIK3CB ABHD6 MRC1 MRPS27 WDR46 URB2 ADM COL6A3 SULT2A1 KRT18 CERS4 SLC22A4 NLE1 DLGAP1 TFE3 ADAMTS4 OSTM1 GADD45B TNFRSF17 RRP15 TAFA5 NUFIP1 CDC34 COG2 MMP8 ELAC2 FOXO3 POLR1C HTATIP2 TEFM TMEM167A VCPIP1 PSME4 CD2AP SVEP1 SMC1A TMEM222 BMP1 HSPE1 ELOA CCDC43 PDCL PPP2CA DSE OSBP NMD3 EDNRB DR1 VPS26B PRR15 PTPN9 LY96 LLGL2 M6PR PSMA5 ATP6V1E1 HSPBAP1 BIVM PIK3AP1 MRPL19 HNRNPU CDC25C PIGM TAF5L PARVA NMT1 ZNHIT3 NSDHL PSMD7 CALR SLC39A7 GPHN YTHDF2 COL4A2 NDRG1 POC1B APAF1 PSMG1 ADCY4 TNFRSF1B MTCH2 PDCD6 METAP2 NABP1 PHAX MNMIP1 SLC6A8 SPTY2D1 CLIC4 IL13RA1 CISD2 NCKAP1 RNF41 NHSL1 BICD2 IP6K2 EXOC5 EPCAM RAB23 PDCD10 MAGT1 TGDS NUP62CL MIX23 IL33R PRC1 FSIP1 ATMIN ADCY3 HSF2 COQ2 CRACDL RHOB TUBA1A IFNGR1 PA2G4 BAG5 TMED9 APOA4 SLC4A7 SBDS SLC39A3 SARAF RABGEF1 OSM RRP8 CPSF2 COLGALT1 TYW5 CDR2 MESD PSMG2 EEF1E1 DDX52 ABHD5 CYBA GPATCH11 VIM SCAMP2 SLC35B1 MGLL NPR3 ETF1 KIRREL1 LYSET FAM219B IQGAP1 CDK2AP1 MAP3K5 UTP23 SRFBP1 POLR2D LSG1 SEC13 NTMT1 DYNLL1 ECT2 THOC3 PER1 CNEP1R1 CBX1 AMBRA1 MPG RAC1 MTMR9 GSK3A ILK XPO6 TMEM88 RHOU SACK1H AKTIP SLC25A24 ZFAND6 CREB3L1 SPIDR SPATA18 TIMP1 LTV1 GRAMD1B BCAT1 RALB CPB2 TRPM8 FAM131C NSMCE2 MAIP1 HCFC1R1 SERP1 KDF1 GHITM FAM163A STEAP3 CARNS1 KREMEN1 RRBP1 AGFG1 MRPS35 FABP4 FOXJ3 TMCO1 CEP57 WSCD1 JUN TRIO ARPC2 FKBP4 SMG9 CRTAC1 RDH13 NOL11 SUSD6 SNAPC3 UPK3BL2 ENTPD5 NUDT16 GPNMB TRADD API5 CRISPLD2 EPS8 TMEM126B EIF6 NIFK SDCBP OSBPL2 UBE2G1 CRELD2 HHIPL1 TTPA ARHGAP18 UTP11 TMEM167B CTDP1 GOSR2 EIF5 ARHGAP10 HEXA HSPA5 HMOX1 SLC30A5 FLNB IFNGR2 PSMD8 FLT1 MORF4L1 AFAP1L1 FBL CACNG4 STT3A FKBP10 LRRC61 NBEAL1 DDX23 CCT4 SYS1 SPTLC2 PIGC NT5DC3 SSBP1 HNRNPF RPL22L1 LRRC73 UFSP2 ADAMTSL4 PPARGC1B PTPN12 NDRG4 MED8 RAB36 TIMM17A CASTOR2 APOLD1 KATNA1 RAE1 TSLIG1 SPNS2 E2F6 SLC30A6 SERPINE1 ALDH5A1 CTNNA1 FRMD8 RYK VCP PXDC1 YAE1 CLDN5 PIK3R4 ETV6 RHOT1 NPAS2 MRPL20 PHLDA3 SPCS1 LTBP1 IKBIP HACL1 NAA15 ANXA13 INIP EXT1 RANBP1 TLE3 ZNF146 MLXIP FN1 GRB2 CLDN7 S100A8 STAM2 YWHAG RXYLT1 S100A2 BRIX1 TTI2 CASP10 SH3BP5 RAF1 ZNRF2 FKBP5 NREP GLIS3 CDK2AP2 DHX15 EMILIN1 C1GALT1 VKORC1L1 MOB1A POLR3F PSMD4 EPHA1 LPCAT3 BTD ZC3H15 DIP2C PUS1 COPZ1 SEMA4C RDX RHOC IFRD1 VKORC1 DDOST DRG1 NPR1 GNL3 GPN1 MAB21L3 NACC1 HSPA9 PPP3R1 PNLIPRP3 TIMM8A ACKR3 PLXDC1 CHUK OSBPL10 CALM2 ITGB1 GNAZ PAQR4 ZNF451 CLNS1A FEM1C NUSAP1 VPS37B MACROH2A1 MCL1 APBA3 PLEC ABCF1 CACHD1 RAB6A ENTR1 HNRNPH2 METTL1 CYP51A1 FSCN1 MLF1 NOP9 SOCS5 CLU S100A12 PSMA7 CDC42EP3 ANAPC7 GIPC1 SEMA3C ETFDH GNAT1 TFIP11 UBE2H S100G AKR1C8 DES DLST CAPN2 CUL3 DUSP14 IPO7 PLPBP PDAP1 CRNKL1 DDX3X HAUS6 IPO4 MPHOSPH6 DUSP10 HDAC7 SOX4 NEK6 PLA2G12A SRP72 KLF5 DBI KEL ZBED4 FYRD1 PSMA1 TM9SF3 SLC51A GDE1 RIPK2 EXOSC1 UBE2K GOLGA5 KMT5A CPA4 TMEM184B IGFBP7 PUS7L CD93 CTNNB1 MC2R ECE2 R3HDM4 PLPP2 TMEM127 RNF149 ERGIC1 KCNE4 POLI ITPRIPL2 TRIM52 TTC39A FAM43A TMEM43 ITGA2 GPR39 KPNA4 TAGLN NFRKB MAF ATG13 LRRC10B CNOT11 TRAPPC12 MRM3 TOP1 TFPT PRPF18 PRKCI CPT1A TUBB6 NAGPA DNAJB5 ANKFY1 PSMD6 ARL1 MRPL15 SSR1 GPC4 ELOC FSTL3 VPS4B IL4R CHCHD4 XPR1 ACMSD STRAP CCDC86 GALNT15 KPNB1 LSM3 USP14 DHCR7 WDR55 YWHAH SELENOK SMAGP BOK GK MYLK GNPNAT1 CEBPG MRPL47 DPY19L1 SSR3 AK2 MED9 LSR IL10RB VPS35 PLAGL1 RIOX2 RACGAP1 REXO4 PUS3 IBTK GFOD2 PPP2R3A ARIH2 MED19 GAR1 LTBR SEMA3B CTTN FARSB TNPO3 AATF SLC25A33 SLC38A6 SLC35A3 TLCD3A HADHB SOCS3 CIAPIN1 ARCN1 DPH2 WDCP UCK2 CFLAR USP43 PGRMC1 ABCF2 QTRT1 FAM91A1 MMGT1 ITGB5 TMED10 ZNF662 CLDN9 DYNC1LI2 RANGAP1 CYCS RASGEF1C B3GNT3 EFTUD2 SDF2 TGFBI SMARCE1 PPCS UEVLD ZHX2 LTN1 DDX27 NUCLEOLIN CALU NIT1 TNFRSF1A DESI2 S100A9 TXNDC17 ADSS2 RPP40 AP1B1 RNF39 PI4K2A SLC49A4 ACTN1 NCBP1 SNRPF REEP4 RBM45 FBXO28 GJA1 PWP2 KCNK1 CDC20 RER1 RTCB PGRMC2 SLC20A1 CSDC2 ABHD13 PPM1G GOLGA2 MOGS SIRAL1 MCUB HSPA14 SURF4 SRPK1 BMP2K MYO1C PPP1R15A PSMD13 SMG5 ATP6V1F TDG GSK3B PNPLA8 DBNL CMTM3 CCT6A CPT2 SGMS1 HIF1A UBQLN1 MTA2 CHST15 RAB1A NMT2 EMC2 ZCCHC9 IRF2BPL THBS2 GTF2F2 BZW2 MTCH1 NHSL3 RAP2A TGIF1 HSPH1 ARHGEF5 CRB3 BCL6 ODC1 SHQ1 ZFAND3 SERPINE2 F2RL3 TNC CHMP2B ADRA2B GALNT18 ITGA5 PLP2 THBD THAP12 ADAMTS9 HCAR2 WDR74 DYNLRB1 B4GALT5 ATP6V1C1 VPS4A NCBP2 NOL8 APEX1 CNOT2 NCK2 ARF4 SENP3 LDHA ACADL RFLNB CHKA CNIH1 SRPRA KDELR2 MTMR2 IL21R TMPO DDX41 EFL1 MAT2B TOX4 PTX3 MOB1B ATG4D STK40 SEC23A TGFBR2 CP SUPT6H ACTC1 RNMT P4HB PGGT1B AHNAK2 GALE SERINC3 DUS4L POLR3E ALPL TRPV5 PHLDA2 SRSF10 LZIC ELK1 STARD13 EXOSC5 MOSPD1 EPHB4 MAFK TAX1BP3 CAMLG DDIT4 TULP3 ANXA7 SLC3A1 IDO2 ASB4 ADGRE5 HSD17B4 RFC4 LIF RPF2 ADIPOR1 GPAT3 SAMD4A NOL10 ZKSCAN1 DCTN5 DAAM2 CSRP1 TES PNRC2 RNF183 CSE1L PITPNA MINPP1 RAB10 TMEM185B DNTTIP2 ENSA PTRH2 DHX29 PXDN DDX49 SYNPO CTSC TBK1 DNAJC1 ZNF567 TXNDC9 TAF13 RAB18 GFM2 HAPLN4 NME1 VASP DSTN PYCR1 TTC19 SLC39A8 MOB4 TXNL1 TMIGD1 SNRPA1 UTP4 RNF146 ZFYVE27 MPDU1 RAB21 CDC42EP2 IKBKB CTDSPL LMNB2 SNW1 ATP13A3 SLC13A1 SNRPC AIMP2 DOCK9 WNT7A HNRNPA3 DDI2 SHTN1 PHC2 PABPC4 RBBP8 ABCB8 RANBP6 CHTF8 PPIA HNRNPM PTGR2 HTRA3 BZW1 HDGFL3 MAP6 PSMC2 VGF WWC1 FBLIM1 BET1 MORN4 ASPHD2 RSPRY1 KDELR3 NOLC1 STEAP1 KPNA2 HSD17B7 SMPDL3B RALBP1 MPZL2 LYAR GNB1L CCDC50 RTN3 ZC3H18 SYT12 DCAF12 POLR1G SERPINB2 NKAIN1 POLR2H PLAT SELENOF KATNBL1 HBB BOP1 PFDN4 ENPP3 ZNF668 CAMK2N1 TOM1L1 GINM1 ZFP36 DNAJC2 KRT8 PSMD11 ERRFI1 AARS1 ATOSB PPP4R2 HSPD1 TPM2 OLA1 FRG1 DENND5B PEX13 PGAP4 BLZF1 VILL DLK1 ASB6 TNIK PLPP1 SPCS3 CSPG4 ERCC3 DNAJC24 FBXO32 ACO1 NRP1 CCN4 ANXA2 BAZ1A SLC10A3 SFRP5 VRK2 FASTKD3 PMP22 HKDC1 COLEC12 SMN1 ITIH2 TSNAX NUDT4 FRMD6 SAR1B BSPRY TSC22D3 OVOL1 ATF3 MANF DMXL1 CYP24A1 MIB1 RPP30 ROBO4 U2AF1 NDUFAF4 PDIA6 RFK HSBP1 YOD1 CALCOCO2 MEST LSM8 RAB2A SPP1 IAH1 PEX16 KCNE3 ZSWIM4 LPP RHPN2 RNF10 PPP1R8 CAVIN1 SOD1 LYSMD3 DEPTOR CLDND1 ITGB6 PSMD2 RHOQ HAO2 PMEPA1 MARK3 MAP1LC3B BCL10 SRPRB LRRFIP2 DIS3 EIF4EBP1 RAB5A LSM12 WTAP TVP23B SLC38A5 OVCA2 CCDC59 GTPBP4 DDX24 RPN2 GADD45A RPUSD2 MAP7D1 ATP2C2 VAT1 MED4 CD151 CFL2 MYO1E RFFL MAT2A ELF3 CARS1 RAMAC FURIN GRPEL1 SLC7A2 HERPUD2 MCAM ZDHHC5 TINAG RNPS1 B3GNT7 PLEKHF2 MMP1 TRIM26 GREB1 SEMA3F PRKG2 OSTC EFHD2 SMIM12 WDR26 TMEM178A NPC1 WASF2 UBA3 SLC25A39 TRAM1 CCN2 ATF6 TRAPPC13 CAMK1 CLCA2 HERPUD1 RWDD4 PREB VPS72 FAM234A G6PD CD163 CASKIN2 ADGRG7 ABCD3 P4HA2 AVPI1 SLC39A1 ELOVL5 NAMPT ZNF667 FABP3 SMAP2 HIGD1A NF2 KLF10 PRELID1 FH TPO EIF4G2 FKBP1A CYSTM1 IL6R UBXN4 SF3B4 POLR2M DNAH17 BUB3 UBE2Q2 FSD1L ACSM5 TMEM263 CEP70 SLC22A23 SGCB RIPPLY1 CNN1 TFAM WFS1 BMAL2 ATG5 A2M EIF4E2 ANKDD1B CNBP MTPN BOD1 CRY1 MBD2 INTS10 PNO1 PDLIM1 MTMR10 FASTKD5 ZNF217 PROS1 YWHAQ IGSF3 ABHD2 COTL1 COPB2 NOM1 EVA1C FARSA LOXL4 ZC3H12D TEAD1 DCDC2 EXOSC3 PLIN2 B3GLCT KDSR DCAF13 ADAMTS15 BAX MARCHF3 ASB16 TRMT6 PCYOX1 EIF4H MAPK1IP1L PPAN SCEL CDH5 IMPDH2 SURF6 NETO2 DNAJB9 YWHAZ NEMP1 SEPSECS VDAC1 ELAVL1 BTBD1 B3GNT8 GATAD2A PGAM1 NCOA4 SEC14L1 GPM6B RBPMS VARS1 DCUN1D1 NAV1 SETBP1 METTL13 MRPS23 P4HA1 YIF1A HSDL2 ROCK2 HGH1 RRP36 CTU1 RSU1 SMAD5 CDYL2 FZD5 TWNK LMNA LEAP2 UTP6 CDKN1A HDLBP NUMB GOLGA3 STX3
Column: mmc11.xlsx-Tabelle1-Unnamed_1

Paper: PMC13769472 (part 1 of 4)
